Gene lists read by software from the paper's tables and supplementary files (Rummagene). Names were converted to human gene symbols, whatever the organism studied; row order is not kept.

Genes (764): HSPA13, NUMBL, PSMC3IP, ODF2, CNOT8, ZNF696, CNDP1, ZNF7, FBXO3, YIPF4, PPP2R3A, MYC, ERRFI1, PSG11, ADAMTSL3, CLK4, RELB, PRR7, RNF128, CCL2, ZNF777, CPT2, LMBRD1, GNAS, PSEN1, RIMS1, MPDZ, SVOP, PRSS54, RNF44, HLA-DPB1, TIA1, CKM, ATAD2, ATP1A2, NKRF, HUS1, RNF215, NKX2-3, GBP4, DZIP1L, PAX8, ANGPT1, ERAP2, NRAP, ZBTB11, WHAMM, RRM2, EREG, WIPF2, HBP1, CDC42SE1, STX6, DHX58, KIF19, C3orf52, DNAH12, ZDHHC22, ZNF839, CRIP3, CARD16, ARPP19, FAXC, UTP23, SLC25A48, UBTD1, TP53, ISG20, CGNL1, KDM3A, TAC1, RNF122, GCNA, APEX2, HSPA8, TMX3, FTSJ3, L1CAM, PHTF1, PODN, RASSF4, POLR1E, OBI1, CEACAM3, LRFN5, RWDD2B, SLC6A20, DNAJC30, CHRDL1, ARHGEF4, POLR3B, CLEC3A, RECQL5, EMP1, ZXDC, CREB3L2, ARHGEF35, OTX1, MOCS2, FNDC9, C17orf67, MKRN1, GHRL, TMEM79, CCDC51, APOA4, SCG2, CPEB2, LCE1E, PIANP, WDFY4, NRP1, WNT6, SOX2, ZC3H18, CYB5R1, PAK1IP1, ZNF776, UTY, TCEAL4, AK1, ST3GAL6, CD96, OVOL2, TEKTL1, CCNG1, MAGI1, NUP160, IFNB1, SPTLC3, COL5A2, NTRK2, DDIT4, DCAF4L2, ITGAV, TMEM86B, PDE1C, HOXD3, PLEKHH1, MPHOSPH10, RBBP6, TST, KCNE5, HNRNPA1L2, ZNF286A, AHNAK2, MFGE8, HLA-G, ZMYM6, TAF1A, MMD2, SYCP3, ZNF18, CTDSP2, SEZ6L, SATB1, RHPN1, NSG1, SOX5, ATP11B, EXOC5, ARMCX6, ZNF691, STAU2, FLCN, POPDC2, DDX6, RNF183, CLCA1, NAB2, HERPUD1, ADGRF4, BMP7, SPICE1, CBR3, SAT1, CEP68, GXYLT1, RFX1, TAS2R41, VGLL1, DLX2, SSH3, ZNF276, EFNB1, C3AR1, IL1RAP, CNTNAP4, MIS12, HDAC9, GGH, PPP1R14C, SMARCAL1, CCL3L3, ZNF558, SSC4D, GRIN1, KRI1, ART5, PCDH10, IGFALS, MCMDC2, BCDIN3D, ZNF143, ACER1, KITLG, PACC1, CR1, NDST1, NR1D2, PRSS23, FRMPD1, MMS22L, WIPI1, PEX19, KNDC1, DOLPP1, PYCR3, NKAPD1, MTRFR, ARMC8, CMYA5, TTLL1, KLHL36, SOD2, NLGN4Y, CFTR, PLA2G4F, LUM, KICS2, PHC3, CEBPA, OXLD1, LRRC3, PNLIPRP1, SERTAD2, NSD2, PAN3, FOSL1, TMEM167B, L1TD1, LRRC15, MRO, PDIK1L, EXOSC4, CEBPB, ALDH3A1, NUP58, KRT25, LAMB1, NOL8, HOMEZ, PCF11, TXNDC16, ACOX2, CEP63, NAB1, LUC7L3, APOC1, DTD1, PGLYRP2, KHDRBS3, CXorf58, PXDC1, DEFB118, BTG2, FDX2, GOLGA6L1, RAB33A, RIOK1, SPIC, PCDHB12, KCTD18, TBL1Y, SGK1, FGFR1OP2, NUCLEOLIN, SMOX, VPS26C, SEPTIN14, PAQR6, ZNF425, ALDOB, ITIH4, NR5A1, TPPP3, MALSU1, GIT2, CCDC6, SLX9, LRRC41, IER5L, SERPINB13, SLC7A11, PHLDA2, ABL1, RHOJ, RIT1, DEUP1, CREB1, PHLDA1, OR6N1, MXRA8, CAPN13, REG4, AFF4, PEX12, NLRP12, ATAD1, MMAA, PCMTD2, OGFRL1, SLC20A1, HERC3, DNMBP, ASB13, FCGR2B, ZNF703, TCEAL7, MOBP, MKKS, MECOM, KCNH7, DCC, SPMIP2, HGF, SLC16A12, ARMCX3, GSTCD, ZNF234, DNMT3B, SPMIP4, CLEC4E, IQUB, STOX2, CCDC186, TUFT1, EXO5, GLI2, SLCO2B1, ADAMTS13, TP53I3, ELOVL4, CEP152, PHF13, CD300LF, RBFA, ZNF397, PPIG, CCNG2, SLC35F5, SLC26A9, CNTN6, KIZ, ZNF233, KCNJ2, LCE3D, APOB, RNF2, KLHL9, STX3, USP10, CCNB3, ZNF25, COMMD10, ACAD10, CFAP91, SAYSD1, SPDYE2, HTRA4, PMP2, BICD1, KCNJ9, ATP1B1, TPH2, MMAB, POLR1G, VEGFA, CCL19, NAALAD2, VWCE, TXNIP, CKAP2, C2orf69, EXPH5, SNX5, SLC23A3, ADAT1, OSMR, CXXC5, SSX3, KRTAP1-3, COA7, SHOX, RUNX2, GKAP1, RAD51B, TMEM196, ZNF469, BTN2A2, POGLUT2, SYNE2, CFAP70, CRYGS, CHLSN, TMPRSS11B, FGF19, ID2, RPS6KA2, UBA6, GLT1D1, ARHGAP10, IFNK, DENND10, KLF17, TMED6, NPEPL1, TNFRSF1A, KIF25, SLC16A5, CSGALNACT2, PAPOLA, AP3D1, ATP2B3, LAX1, SLC26A1, MAT2A, R3HDML, KAT2B, ELOVL6, TMC3, GATA4, MAPDA, TNFSF4, TFRC, VMP1, SEMG1, ZC3H7A, NEMP1, COQ9, TULP2, SULT1E1, HMGCS2, GIMAP8, PARS2, SLC35F2, RPP25L, UHRF2, TRIB3, APOA1, TAOK2, FOXA1, TPD52, ARSK, INHBA, CPNE8, TTC39B, OLFML3, OPRD1, PPIL6, ZCCHC17, WDR89, RPUSD2, LRRCC1, CDC23, POPDC1, TRA2A, ADCY9, FSTL4, OSTM1, TTC29, CFH, ELL, GRWD1, ART4, PAIP2, NR2C1, SCYL2, TAT, DPYS, HSF2, CREB3L4, MAP1LC3B, FGR, PLEKHG4, TMEM242, LPIN1, PIGC, B3GALT2, TRPC6, NAPB, GPA33, SLCO4C1, HSPA1A, PDCD11, HDDC3, KATNAL1, TCF20, TP53INP2, MRPL42, THEM4, RAB18, DIPK1C, GOLGA5, OR51D1, PRRX1, AREG, SPMIP3, PRSS12, PTPRE, ALDH1L2, PPP4R3B, AGGF1, SLC1A2, PGBD4, HSD17B11, LTC4S, LRRC8A, WTAP, SCRN3, LSG1, PEA15, NME3, YPEL5, PIM2, PTAFR, IGF1, LY6K, SLC4A4, RGS16, EBF3, SPDYE1, ATF3, FCRL1, CTAG2, DGCR8, LYRM9, IQSEC3, KCNIP4, BEX3, PIK3C2G, RBM17, HSPA12A, TIAM2, MARCHF5, NDRG1, ZNF624, ZNF568, KCNQ2, ZC3H15, SLPI, CD48, HKDC1, BFAR, PLK4, RC3H2, ZDHHC11, ESX1, WDR33, RELT, E2F1, IGF2BP2, VGLL2, THEM5, INKA1, ZNF791, CLK1, ASPDH, LARP1B, F8A1, ABCC11, NXPE4, SRSF8, CYP26B1, CCDC59, MRPS31, CEP97, SHANK2, TRIOBP, SYT10, SLC7A5, E2F8, OSBP2, HBB, SUSD2, CERCAM, CACNA2D4, ZFP42, NEIL2, NMNAT1, MC1R, ING2, JAM2, SERINC2, MXRA7, TRMT11, FGA, ARL8B, UTP14A, UNC50, IL1B, HSP90AA1, MUTYH, RHOH, SCN10A, NCBP2, RASSF8, SBF1, SCAF8, ACP3, PRNP, TTN, TGFBR2, CD46, EPHA8, DSE, EGF, MTHFSD, CCPG1, SPATA31A1, PLOD2, ING5, POGZ, SDAD1, LEP, KIF3A, BET1, DIPK2A, CEPT1, ZFP64, PPP2R5C, MYOM2, MED10, DDX28, ASPHD2, MMACHC, TMT1A, DUSP10, HAPLN4, MIS18A, GZMK, PRR22, PGAP3, QKI, RIOK2, FKBP5, EIF5, AGO2, NACA, SOX4, HS3ST4, TECPR2, CPLX3, SULF2, DENND4A, PDE1A, XKR6, C1QB, NSG2, ESF1, AGT, ZNF398, PNMA8A, PRSS1, ALG10B, CD99L2, PSG8, LCE2B, RIOX2, EMID1, ZNF841, ZC3HAV1, SCGB1C1, COBLL1, FBXO44, PRR14L, CYTIP, TRAPPC2, NFE2, SOX17, ADAMTS6, YPEL4, ALKBH2, DDX24, ETNK1, NPSR1, CD200R1, MPHOSPH8, PRPF38B, MET, SLITRK1, RTL9, PRPF4, BLMH, CTHRC1, ASB5, DYNC1LI2, PA2G4, RTN4RL1, ALG13, E2F2, BRWD1, USP33, PTCD1, CARD9, RBM47, RAB8B, TMEM68, KCNG1, RAPGEF2, RDH14, RMI2, BRCC3, KRT79, C2CD2L, CDADC1, DCSTAMP, TRAPPC12, MAP7D3, IRAG1, DR1, MVB12B, CPB2, GEMIN5, INF2, SLC30A1, TMEM161B, KIF3B, CREBZF, SNAI2, APBB3, PRPF39, CLRN3, DAPK1, RIMBP3, SERPINI2, CDPF1, CCDC125, NPTX1, CLDN10, HAPLN1, ESCO2, DYRK3, MOV10L1, AKAP17A, HNRNPDL, LTK, GOLT1B, CPB1, SDR16C5, MAML1, STOML3, EIF1B, UBE2W, CLEC10A, TRIM25, CASP12, CEP290, GJA1, DNAAF10, FAM221A, HMGCLL1, TLR2, METTL13
Column: cddis2015134x3.xlsx-Sheet1-SYMBOL
Caption: Click here for additional data file

Paper: PMC4669823
